Paper: PMC4881051
Gene lists read by software from the paper's tables and supplementary files (Rummagene). Names were converted to human gene symbols, whatever the organism studied; row order is not kept.

Column: 12864_2016_Article_2700.nxml--Farm
Caption: animals followed EU normative (Directive 2010/63/EU). Nasal swabs were taken from ten piglets at 3–**4**  Characteristics of the farms included in the studyMTMCRCEJVLPTGMGWKDLG
Genes (7): AR, F2, MASTL, MCAT, MLC1, PPP1R3A, RGN
